Source: Rummagene, which extracts columns of genes from supplementary tables. Genes are given as human symbols even where the study used another organism, and not in the table's order.

Genes (1732): RYR3, SLC26A2, FIG4, KLF11, PEX6, SERPING1, GFM2, MAPK8IP3, EIF2B5, TSC2, MCEE, GDNF, OAT, NTRK1, TUBA8, PIK3R5, CYBA, CHM, ALDOB, SPTBN2, RMND1, RBPJ, VCAN, ALDH18A1, BICD2, GRIN2B, AP4M1, TG, MLH1, FA2H, NEU1, MTRR, CYP21A2, HDAC8, DNM1L, ACAD8, KISS1, CSF1R, CTSC, ADAT3, GNAS, TMEM126A, HIBCH, SCN2A, TGFBR2, CHAT, PLPBP, IRF6, TK2, JAG1, UNC80, HNF1A, GNRHR, NDUFAF5, DISP1, PLXNC1, F13A1, HERC2, ABCG8, LBR, SCNN1A, TGM1, DPYD, ADAMTS10, WNT10A, CBL, SCNN1B, RRAS, COG5, H3-3A, ACADL, FH, RLBP1, MCF2, CYP27B1, CARS2, TNC, LITAF, RAC3, SPTLC2, ALAS2, PEX26, SMARCAL1, TGFBR1, ISCA2, EXT1, BIN1, CRYBB3, RNASET2, CP, LARS2, CFB, PDE6A, GLA, ARSA, ENG, ALDH5A1, MIP, CHEK2, SLC33A1, CTSA, CCDC28B, STAC3, HS6ST1, STK11, PSTPIP1, PHYH, GABBR2, SYNE4, ABCG5, EHMT1, POLE, GBE1, INPP5E, METTL23, FSHR, PHEX, POLG2, CNTN1, RUNX2, TBC1D24, KRT2, DEAF1, HNRNPK, CYBB, EARS2, DNM2, KIRREL3, CCDC40, AARS1, CEACAM16, TMEM43, SLC37A4, ADCY5, BFSP2, GPR34, CLN5, P2RX2, SLC34A3, SEPSECS, TMEM231, SMAD4, ANO10, RPS6KA3, HBB, ALOX12B, MYLK, GPC3, STING1, CA2, SHOC2, AIPL1, ACADM, COL4A2, IFNGR1, MED12, EFTUD2, CFC1, CAMK2B, NOTCH3, PHKA2, NDRG1, NR2F1, SMPD1, MRE11, RSPH4A, HCN4, NCF4, MSH6, HMBS, UNC45B, CRX, YARS1, RECQL4, AKT3, CDH13, PDE11A, CYP11B1, ADGRV1, NHEJ1, GBA1, COPA, AP4E1, KISS1R, STX11, PDHA1, CACNA2D1, HNRNPU, SLC6A5, DNASE1L3, ACY1, MYH9, MME, NUBPL, IFRD1, NODAL, MTFMT, DSG4, B9D1, DBH, CDKL5, APOC2, AGPAT2, LEPR, IGLL1, HLCS, OPHN1, PCK1, ARHGEF6, PRPF3, SLC35A3, CACNA1D, RERE, CEP41, MYH7, COMP, FKTN, CABP2, XDH, GFM1, ANO3, CRYBB2, GABRB1, OCLN, GLRA1, LRP4, TNNI3, SLC6A1, ADA, SDHA, ACAT1, KCNQ3, KDM6A, WAS, EYS, HOGA1, TPP1, EPHA2, IL17F, ABAT, SCN1A, ACTC1, SEMA3E, ALK, FGFR1, IKZF1, NOP10, SNTA1, HSD3B7, HPS6, CLTCL1, KIF1A, NF1, VANGL1, CETP, COL1A1, FTSJ1, GCM2, ECE1, MYO3A, DMD, SMC1A, USH1C, MYO1E, AGTR2, TCN2, BRAT1, DOCK8, TBX5, GMPPB, FBN2, PSMB8, PARK7, VCL, NEFL, CCDC78, MTTP, GATA2, CHRNB1, PIK3R2, PRF1, ECEL1, PNPT1, GLIS3, OPA3, CHD7, MMAA, TSPAN12, MCM4, IARS2, HMCN1, PROKR2, CAV3, TRDN, ITGA2, CDHR1, HSD3B2, DCLRE1C, NDST1, EIF2AK3, MSN, LRRK2, DCAF17, TECTA, HPS1, AFG3L2, RHO, REN, CDC42, VPS13B, LRP5, FOXE3, MYH2, NMNAT1, DDC, COQ4, TIMP3, IL10RA, CTNS, MYO7A, F8, MYH14, CDC6, OPA1, ARSL, FMO3, GJB3, KCNK9, FERMT1, SLC9A7, SLC25A20, TTN, COL4A4, PDE6C, GJA3, CARD9, ITGA2B, CYP27A1, SRPX2, FGG, MLH3, FUCA1, PCCB, IDUA, SLC25A46, COX15, PRSS1, ZNF81, GLUD1, RPGR, NRXN1, CUL3, ORAI1, CACNA1H, MMACHC, UGT1A1, IL17RA, NLGN4X, ENO3, ADAM9, BCKDHA, GPR143, LEFTY2, RASA2, ATP2A1, SPTA1, TPM1, TFR2, AGT, RNF170, EGFR, PHIP, CYP24A1, MPDZ, SMARCA2, INVS, KRT5, LAMP2, PTPRC, FTCD, GNPTG, L1CAM, BBS1, TPMT, ABCD1, COL2A1, NDUFAF4, GJA8, SLC2A10, CLCN7, ATP2C1, COG8, HOXA13, MLYCD, CRBN, DNMT1, CASR, ERF, PCDH19, SIX1, ITGB3, ACTN4, ADAMTSL4, MMP9, PNPO, CD3E, HTRA1, MYO6, COL6A3, LAMC2, SCN5A, ABHD5, GALK1, FANCM, HSD17B10, PTEN, RAD51D, MPL, CYFIP2, KRIT1, MYCN, FANCL, COL27A1, CLN6, ALDH4A1, PRKAR1A, DSP, TGM6, YWHAG, TUBB2B, POLR1C, NME8, ADAR, ETFB, FANCD2, SOS1, RBP3, G6PC1, ANK2, SFTPB, CPLANE1, DHDDS, TFAP2B, SLC40A1, OCA2, CACNA1S, MORC2, ALG9, WDR36, PTPRQ, GPSM2, TEK, ACTA2, SLC19A2, GHRHR, KCNH2, KCNQ2, RAG2, ELOVL4, HPD, KL, MCM9, RPS19, AHCY, SC5D, ATRX, CACNA1A, CYB5R3, COL5A2, TRPV4, DAG1, GARS1, FLAD1, POLH, TELO2, ITGAM, STAT3, RAX2, PIGO, FMR1, PKHD1, LARS1, TP53, HPSE2, LAMA4, TCTN1, SLC25A38, ROR2, MSH3, ABCA4, HEPACAM, LINS1, MTR, CHRNB2, RARS1, ECM1, PC, NLRP3, GRIP1, TRH, GHR, SYNE1, SDR9C7, ACOX1, COL12A1, CDH15, AGRN, MC1R, CD46, APOE, PAX3, AP4B1, SI, GPR101, PRPF8, ATP13A2, PRPH2, RNASEH2C, BARD1, SCN4A, PIGN, FAM20C, NOTCH2, GH1, ABL1, GALNS, CD36, TWNK, FRAS1, SLC12A3, SLC16A1, IL2RG, ACTL6B, MYO15A, MMP20, PHKA1, OSBPL2, CHRNA2, ZC4H2, MYOM1, TJP2, TMPRSS6, GCK, RAD51C, TMPRSS5, GSDME, COL9A2, HBA1, SRD5A3, KIAA0753, COL11A2, TUBB2A, AXIN2, GFAP, DBT, NFKBIA, DUOXA2, LHCGR, COL18A1, GAA, PDLIM3, RASA1, C9, SLC27A5, HRAS, AGXT, TCIRG1, PSEN1, NR2E3, LCT, SP110, AASS, MAGEL2, CDK13, SLC34A1, CCDC22, SMARCB1, TRMU, HARS1, HGD, ATP6AP2, RYR1, TUBA1A, MAOA, CLEC7A, MYH11, DVL1, IL10RB, MAP2K2, ATP5F1A, FOXP1, MECR, KCNC1, CPT2, RTN2, FLNA, NF2, FKBP10, DHTKD1, NPHS1, SLC1A3, SLC6A20, FOXP3, KCNQ4, CCN6, PKLR, NPC1, POLG, RAB27A, CHD8, NDP, ITPR1, ATP1A2, MTM1, PNKD, LAMB1, TCF4, COL17A1, SLC25A4, SUCLA2, PKD1, ACADS, TH, GALNT12, C1QTNF5, TYRP1, ALG13, CNTNAP2, HSPB3, ELAC2, ACVR1, CRYAA, HJV, HADHA, DES, FANCA, NSDHL, ABCA12, PEX13, GLDN, MYO1A, COL1A2, GYS1, DNAH7, DPH1, ADAMTS13, TRAF7, PAX5, SCNN1G, VHL, NRXN2, PPA2, NR5A1, F13B, BCOR, AK1, SCN7A, TPM3, DCHS1, COCH, COL3A1, MUTYH, CREBBP, ALG11, GLE1, MAP2K1, AMER1, VPS35, DARS1, CTSF, MFN2, GNE, IFT27, KLHL7, WNT7A, CTNNA1, CLPB, PDSS1, FAH, F5, EPS8, ELP2, DNAI1, COG7, LZTR1, ITGB4, IQCB1, CCT5, SLC17A5, ACAD9, CLCN4, BRAF, GP9, ETHE1, CC2D2A, CLDN14, ADA2, GNB5, DNA2, IGF1R, PKP2, SLC13A5, GPC6, SEMA4A, F2, PCARE, PHKB, KRT14, TMEM237, SMAD3, SLITRK6, SOS2, CRYBA1, ADAMTS17, LMBRD1, PGK1, SDHD, NFIB, MCPH1, AFF2, KIF7, MED13L, SUCLG2, FUZ, NHLRC1, FAT1, ACTG1, ATR, GYG1, MAN2B1, NBN, PTPN11, RTEL1, PTCH1, ASS1, TPK1, B4GALNT1, WHRN, SHH, WASHC4, TDP1, UBTF, XRCC2, ALG6, HEXB, LAMA3, ABCC8, ALDH7A1, RHBDF2, EFEMP1, SLC5A7, PLA2G6, RIT1, KCTD7, BAG3, GRIN2A, BBS10, CPOX, PSAP, HINT1, GABRD, PIK3CA, GRHPR, AFF4, RAC2, PRKRA, F9, HYAL1, STXBP1, PACS1, RPL5, RNASEH2B, MTO1, PRKCSH, RP2, FANCF, POT1, NIPBL, GABRB2, CALR3, LMNB2, LDHA, SLC16A2, CLN3, CHRNE, APP, KCNA1, VAV1, IGBP1, SAR1B, PGAP3, AR, BSCL2, FGFR3, KIF2A, SUFU, NAGLU, GPHN, SIX6, KIF11, KCNE1, PLG, MC4R, PDHX, FBN3, AAAS, LMNA, DNAAF2, MYMK, ANKRD11, TRIOBP, CDT1, MYBPC3, MTAP, PLOD1, PSPH, GABRB3, MBTPS2, RET, CRPPA, STAT1, D2HGDH, SOD1, S1PR2, NOD2, MYF6, PCSK9, ACE, SFTPC, PIK3R1, NAA10, PRKN, MSH2, ADGRG6, AMH, ALPK3, MERTK, DCX, WNK1, FOXH1, B9D2, NPPA, KCNJ2, DIAPH3, HYCC1, ADAMTS2, UQCC3, EPM2A, GPD1L, EVC2, ENPP1, RPL35A, CPN1, MMP13, CSNK2A1, PDHB, RPGRIP1L, NDUFAF1, SPRED1, LRP2, TUBB3, GALT, PIGA, RAG1, HSD17B4, STAMBP, LOX, CYP11B2, SLC46A1, TNFRSF11A, LPL, TGM5, ASAH1, ETFA, OBSL1, GMPPA, GUCA1A, SMS, COL4A5, PNP, GPBAR1, CLDN16, GYS2, SLC25A22, NEUROD1, TPRN, RAB3GAP2, DARS2, COL9A3, VCP, PLP1, SOX9, NDUFA10, CUBN, EXOSC3, MPV17, DYM, B3GAT3, LGI1, DKC1, RYR2, NDUFS3, SYT1, MYO1F, COL6A1, RNASEH2A, GNB1, AP3B1, SMARCA4, CRYBA4, STAR, VAPB, PROM1, TUBB1, MEGF10, HEXA, DNAAF1, DOCK6, ABCB11, MKKS, TGFB3, PET100, AVPR2, COL11A1, ANK3, CPA6, PCCA, CACNA1E, EIF2AK4, UBA1, DDHD2, SDHC, ROGDI, FGB, EZR, SRD5A2, NBAS, B3GALT6, LRTOMT, PRKDC, DEPDC5, SDCCAG8, SOBP, ATIC, DNAH5, B3GLCT, EMC1, APOB, VWF, SLC35C1, ANO5, BRWD3, TACR3, ACVR2B, KIF21A, IL7R, BLOC1S3, ITPA, PDZD7, CCND2, ACSF3, NALCN, BEST1, IL36RN, CRYGD, RELN, EEF1A2, SLC26A3, TPO, SLC6A8, CYP26B1, CHD2, PCDH15, STX16, BRCA1, OTOG, PINK1, TF, SLC1A1, NEBL, HABP2, HMGCL, UROS, CYP2U1, SFTPA1, MYLK2, LAMB3, SLCO1B3, ELP1, LARGE1, LRSAM1, FSCN2, SFTPD, LMX1B, SAG, TMEM70, COL4A1, NOTCH1, CTSK, COX10, TMEM216, POLR3B, TMPO, CHD3, CA8, SPAST, ATP6V1B1, TSFM, DMGDH, CASP10, BSND, GDAP1, FMN1, POLR3A, CHIT1, MYPN, PSAT1, SKIC3, LAMB2, FGD4, HOXB13, LMF1, MMP2, BMP1, GUCY2D, CERT1, TULP1, SMC3, APOA1, SUMF1, ABCB4, PROP1, KITLG, CDH1, TMEM240, OCRL, PER2, MSTN, TBK1, IHH, EP300, ABCC6, TNNT2, PEX16, PLN, PEPD, KCNJ8, PFKM, PTS, TTR, ASNS, GABRG2, MFAP5, SPINK5, BLK, TBC1D7, SKI, FGFR2, SEC23B, FHL2, KLHL41, GRIK2, MASP2, SLX4, WWOX, ATP6V0A4, SDHB, PDE6B, ACO2, SPG11, ITK, FGF3, VPS53, KIAA0586, SIM1, PLIN1, PDE8B, ASPM, ACTB, OTOF, KCNB1, SPG7, POMGNT1, LTBP2, RPGRIP1, DIS3L2, KCNJ1, WDR62, SGSH, ALPL, AP2S1, AIRE, FLVCR2, PMS2, SPATA7, CYP4F22, BCS1L, AICDA, EBF3, SLC29A3, ACADVL, UMOD, PLCB4, CASK, NARS2, PROC, EFHC1, SERPINC1, KIF1B, CHSY1, NHP2, BTK, SLC52A3, SPINK1, ORC1, SLC26A4, GCDH, DEGS1, SGCA, SNCA, SERPINA1, LIPA, GLRB, FBN1, TALDO1, F11, LAMC3, TARS2, FLNC, FLCN, TMC1, BBS5, GJB4, CYP19A1, PDCD10, ALS2, FKRP, VPS33B, MYO5B, SLC3A1, EHHADH, SLC19A3, ACVRL1, CNGA3, ECHS1, CDK4, FASN, CHST6, KRT1, ATP6V0A2, EPCAM, FXN, KBTBD13, LMOD3, IVD, IRAK4, PAX6, ACTN1, CYP17A1, TNFRSF13B, KRT10, TRPM4, AGTR1, DHX30, EGR2, CUL7, CANT1, PIEZO1, KCNJ10, GABRA1, MED13, FARS2, C3, AQP2, ENAM, PAH, L2HGDH, KCNA5, MCM2, CLDN1, CA4, ABCA1, KCNE2, AKAP9, USH2A, GUCA1B, RALA, KIF22, RAB11B, GDF6, HADHB, CNTN5, SDHAF2, PROS1, SLC20A2, NDUFA1, TREM2, ALG8, BBS9, SCARB2, GATA6, PEX1, HNF1B, NBEAL2, MYOZ2, CCNO, IGFALS, UBE3B, FAS, BRIP1, NIPA1, OBSCN, LIPH, PYGL, MANBA, MVK, CACNB4, SLC2A9, EZH2, FBP1, GFER, MCCC2, JAK2, DYNC2H1, PANK2, CFI, TRPV3, HUWE1, PDGFRB, EXTL3, ANG, SIK1, DMP1, IFITM5, PLAU, PALB2, CASQ2, CBLIF, LIAS, PPT1, DNM1, ANKRD26, CUX2, MED25, CLP1, PYCR1, SGCE, NDUFV1, DYSF, CPA1, NR3C1, PPP1CB, KRT16, F10, MTOR, NR0B1, MCCC1, HCN1, B4GAT1, RFXAP, FLNB, ALG2, RNF135, FREM2, NRAS, FANCC, EGF, CLCN1, SCN3A, DICER1, ABCB7, PPP2R1A, HSPB1, CDH3, RTTN, SHROOM4, DHODH, PNKP, MEN1, ANOS1, IQSEC2, HPRT1, CHRND, POLR1A, AP5Z1, ESPN, GTPBP3, G6PC3, SLC11A2, ATL1, SCN1B, GNAT2, AMT, FOXRED1, CLIC2, CTRC, ATM, KCNA2, PMP22, SLC1A4, SYNGAP1, JAGN1, SLC5A1, LIG4, ASL, BCKDHB, PYGM, QARS1, CLN8, OPTN, TPM2, DYNC1H1, PIGV, SKIC2, CD40LG, GLDC, NFU1, GOSR2, WRN, TNFRSF11B, LONP1, CACNA1G, CLCNKB, ALMS1, NSD1, KRT17, POMT2, FGF12, FZD4, COQ6, FGF14, NOTCH4, RP1L1, RDH12, KIF5C, STAT2, ALG12, DCN, MOGS, CSF2RA, GUSB, PREPL, MESP2, HESX1, TOE1, GM2A, PGAM2, CTCF, SPR, MST1R, TBCE, TXNRD2, HPS3, DNAH11, ERCC6, ARHGEF10, KATNB1, OTOGL, DSC2, ACTA1, RARS2, CAD, PPP2R5D, PRKD1, SERPINF1, COL4A3, NLRP7, SUOX, MFSD8, HADH, UCHL1, WDPCP, TMPRSS3, XPC, PIGT, PRDM5, KLHL40, BBS12, PRNP, CFAP53, ABCA3, ADCY1, DPYS, ALDH3A2, DYRK1A, MPZ, ANK1, GORAB, GRIN1, HDAC4, SMN1, CRB1, RFXANK, FXYD2, GLB1, CBS, UNC13D, LRIT3, POLD1, TUBB4A, BBS4, MRAP, IFIH1, RPE65, WNT1, DST, TCTN3, TANGO2, INF2, CHST3, PEX12, CIITA, BLM, SLC39A13, KCNC3, SLC35A2, CA5A, DLD, TGFBI, SLCO1B1, SLC2A2, CAPN3, BMP4, TCN1, DCPS, BAAT, GCH1, IFNGR2, KRT8, CYP7B1, RAD50, HSPB8, SCN10A, MMUT, FREM1, TRPM6, IL12RB1, COL9A1, NR3C2, MGMT, GJB6, FECH, JAK3, ZNF674, CACNA2D4, SBDS, LAMA2, AARS2, VPS13A, BMPR2, MAN1B1, KRAS, SGCG, KCNJ5, SLC12A1, LDLRAP1, TOR1A, CCDC50, DHCR7, CXCR2, GALNT3, FOXG1, IDS, PLCG2, WDR19, TCOF1, SETX, PCYT1A, MPO, ERCC2, UQCRC2, ANKH, MC2R, PEX11B, MYH3, ACTG2, ADGRG1, GFPT1, STIL, SCN2B, KMT2A, AMACR, BCR, VMA12, C2, MYH6, STRA6, FTO, AGL, ATP1A3, NLRP12, TUBGCP6, RGS9, F12, NOG, SEC63, XIAP, ATP7A, FGA, CYP2D6, GRHL2, XPA, DCTN1, CHRNA4, MMADHC, RIPOR2, EPOR, CCBE1, ANKS6, CYP1B1, SLC22A5, KMT2D, KIF5A, SURF1, MUC5B, MMAB, KCNH1, TYR, SERPINI1, SLC25A24, CAVIN4, TGDS, IKBKG, ARSB, PGM1, ADSL, GDF5, NPHS2, LDLR, PRUNE1, CNGA1, ROM1, POMGNT2, TSEN54, FAT4, C2CD3, DGUOK, LIPC, GLMN, COX4I2, MET, PKD2, UFSP2, DIAPH1, EDA, RFX5, CHRNG, KRT13, SLC25A42, PLCE1, CPS1, TNFRSF1A, PEX10, PSEN2, SPTLC1, TCAP, MEFV, PDYN, TP63, EPHB4, SLC26A5, BMP2, NDE1, LEP, TINF2, COL6A2, MEF2C, CPT1A, NAGA, AUH, GJB1, RSPH9, TUSC3, MRPS22, CSMD1, AFG2A, TRIO, PTH1R, KANSL1, UCP2, PPOX, GALC, KCNV2, ESCO2, AMN, MUSK, SLC7A7, CSF3R, DDX3X, MPI, KARS1, FRMD7, BCL11B, DSG2, ABCC2, ATP8B1, PEX2, COL10A1, LDB3, SGCB, CDH23, BBS2, ITGB2, NHS, TACO1, PHGDH, TSC1, NIPAL4, SATB2, SLC2A1, CLDN19, CRELD1, COL7A1, APC, FANCE, EIF2B2, CFH, STXBP2, AGA, SPATA16, GNPTAB, BCHE, PIEZO2, PRSS12, ZFYVE26, DPM2, GJA1, SOX10, GJB2, MATN3, ORC4, CFHR5, ASPA, TSHB, CTC1, MAPT, ELANE, CYP4V2, DTNBP1, SPTAN1, CYP7A1, LIPT2, ANTXR2, PDGFRA, DNHD1, GHSR, COG6, PITPNM3, CACNA1C, POMT1, CITED2, CFTR, SERPINB6, FOXC1, SLC25A15, DRD2, CALM1, FLT4, DMXL2, PRKAG2, WASHC5, FTL, RDH5, DNAJB13, GLI3, SLC4A1, OTC, FERMT3, LOXHD1, RAPSN, OXCT1, GRM6, ELMOD3, ETFDH, TYK2, NCF2, MYH8, PARN, COQ8A, SH3BP2, KRT85, THAP1, KRT9, HSD17B3, HSPG2, ACTN2, CYP11A1, SLC7A9, COX7B, KCND3, EIF2B3, ROBO3, KCNQ1, MAT1A, SULF1, CHRNA1, CRYBB1, BRCA2, CHRM2, VRK1, ALG3, PMM2, CDON, ZFP57, ACP5, PLEC, SNRNP200, FANCI, GALE, GBA2, RB1, GSS, CD164, TMEM67, HCCS, SLC39A4, RFT1, NDUFAF6, IGHMBP2, GNAO1, CTSD, TYMP, CDAN1, DOK7, SBF2, LTBP4, VLDLR, ATP7B, ESRRB, KANK1, ABCC9, DNAH8
Column: Table1.XLSX-Supplementary_Table_1-GeneSymbol
Caption: Click here for additional data file

Paper: PMC9990413
